Paper: PMC3726293
Source: Rummagene, which extracts columns of genes from supplementary tables. Genes are given as human symbols even where the study used another organism, and not in the table's order.

Column: 1471-2334-13-340.nxml--Genetic_variables
Genes (7): TLR2, NOD1, NOD2, TLR4, TLR9, CASP1, TNFSF10
